Gene lists read by software from the paper's tables and supplementary files (Rummagene). Names were converted to human gene symbols, whatever the organism studied; row order is not kept.

Genes (5): ACAN, COL1A1, RPLP0, COL10A1, COL2A1
Column: main.pdf-14-Unnamed_0

Paper: PMC10318521
